Source: Rummagene, which extracts columns of genes from supplementary tables. Genes are given as human symbols even where the study used another organism, and not in the table's order.

Genes (51): LAMTOR2, CSGALNACT2, LAIR1, NMNAT1, CD93, MERTK, CD36, CYBB, LRP8, BST1, MLEC, ATP6V1D, NUCB1, F5, C3AR1, APP, FAM20C, HVCN1, PLD1, MFGE8, PLD3, RAB44, MCEMP1, AGPAT2, CLEC4D, FAM20A, QSOX1, PCSK9, DNAJC5, P4HB, ITGAM, ITGB2, APOE, CLEC5A, FN1, PDIA6, ALDH3B1, IGFBP7, FSTL3, BACE1, LGALS1, DSE, CD33, ATP11A, APLP2, CLEC12A, CST3, LAMC1, CALU, GAS6, LAMB2
Column: 41598_2021_86002_MOESM5_ESM.xlsx-Myeloid_subclusters-Unnamed_5
Caption: and the number of associations connecting members of different clusters to each other (Fig. **4**)  Supplementary Information 5

Genes (76): ZBP1, CCL19, BCL3, C3AR1, ISG15, IRF7, IFIT1B, HLA-A, IFIT2, GPR37L1, EIF2AK2, HERC6, TNFSF10, IFI6, USP18, STAT2, DDX60, IFIT3, CCRL2, SAMD9L, KCNJ2, CXCL16, GNG5, IFITM2, SAMD9, EPSTI1, IFI44, IL27, CCL3, DDX60L, CXCL10, UBE2L6, OAS3, HELZ2, CXCR2, GPSM3, HTR1A, USP15, IFIT1, SAA1, MX1, OAS2, CMPK2, IFIT5, STAT1, IFI44L, ADRA2A, HCAR2, RIGI, MX2, OASL, IDO1, IFITM1, FPR2, CCR1, SUCNR1, P2RY13, CCL4, XAF1, SP110, IRF2, IFITM3, RTP4, IFIH1, OAS1, DRD2, HLA-B, FPR1, C5AR1, RSAD2, CCL15, HERC5, HCAR1, CXCL11, GNG2, P2RY14
Column: 41598_2021_86002_MOESM5_ESM.xlsx-Myeloid_subclusters-LUNG_myeloid_monocyte_subclusters
Caption: and the number of associations connecting members of different clusters to each other (Fig. **4**)  Supplementary Information 5

Genes (14): FLG2, PGLYRP1, HP, CDA, CCL2, LTF, LCN2, CRISP3, CHI3L1, TCN1, MMP8, CCL7, CHIT1, HBB
Column: 41598_2021_86002_MOESM5_ESM.xlsx-Myeloid_subclusters-Unnamed_8
Caption: and the number of associations connecting members of different clusters to each other (Fig. **4**)  Supplementary Information 5

Genes (8): TNF, PSMA4, MCTS1, TNFSF13B, PSME3, MAP2K6, TNFSF14, TP73
Column: 41598_2021_86002_MOESM5_ESM.xlsx-Myeloid_subclusters-Unnamed_9
Caption: and the number of associations connecting members of different clusters to each other (Fig. **4**)  Supplementary Information 5

Genes (16): ADCYAP1, CLEC4D, BST1, GPR84, MGAM, FCER1G, CYBB, CD38, CLEC12A, CEACAM1, CLEC12B, CD53, CLEC4E, CYSTM1, MS4A3, CERS6
Column: 41598_2021_86002_MOESM5_ESM.xlsx-Myeloid_subclusters-Unnamed_12
Caption: and the number of associations connecting members of different clusters to each other (Fig. **4**)  Supplementary Information 5

Genes (38): FCGR2A, RAC2, S100A8, AQP9, ALOX5AP, IL2RG, PLEK, HCST, TLR1, S100A12, IGSF6, TMEM176B, C1QB, IFNL1, TFEC, S100A9, EVI2B, NCF4, CD74, FCN1, CTF1, RNASE2, LILRA1, EVI2A, PIK3AP1, CCL8, SELL, GAPT, CMTM2, LY86, ARHGAP9, IGLL5, CAPZA1, CCL18, TAGAP, COL9A2, STX11, C2
Column: 41598_2021_86002_MOESM5_ESM.xlsx-Myeloid_subclusters-Unnamed_13
Caption: and the number of associations connecting members of different clusters to each other (Fig. **4**)  Supplementary Information 5

Genes (9): IL1B, CARD16, C1QC, RGS18, TLR7, BCL2A1, FGL2, CSF2RB, CLEC4A
Column: 41598_2021_86002_MOESM5_ESM.xlsx-Myeloid_subclusters-Unnamed_14
Caption: and the number of associations connecting members of different clusters to each other (Fig. **4**)  Supplementary Information 5

Genes (19): OR2AT4, SERPINE2, C6, OR13G1, PCSK9, OR2C1, C8A, RBP4, FGG, FGL1, LMAN1L, EGF, SERPINA1, ARRB2, CDH2, LYN, IGFBP1, F5, LY96
Column: 41598_2021_86002_MOESM5_ESM.xlsx-Myeloid_subclusters-Unnamed_15
Caption: and the number of associations connecting members of different clusters to each other (Fig. **4**)  Supplementary Information 5

Genes (37): CXCL2, KCNJ16, GNG5, FPR3, NPW, GNG12, CXCL11, CXCL6, CXCL3, CXCL10, CXCL9, KCNJ10, CCR1, GNAI1, CCR5, LPAR1, CCL20, PAQR5, BDKRB2, C3AR1, CXCL12, SUCNR1, SSTR2, CCL7, CXCL1, LPAR3, TAS2R13, C3, GNB4, PTGER3, SAA1, KCNJ5, GNGT2, RGS22, CCL4, HCAR2, CXCL16
Column: 41598_2021_86002_MOESM5_ESM.xlsx-Myeloid_subclusters-Airway_BAL_fluid_myeloid_monocyte_subclusters
Caption: and the number of associations connecting members of different clusters to each other (Fig. **4**)  Supplementary Information 5

Genes (18): MRC1, MARCO, PLA2G7, CRK, LILRB4, ABI1, IGSF6, C1QC, C2, GK, FCGR2A, FCGR3A, C1QB, DOCK1, NCKAP1, CFH, KNDC1, C1QA
Column: 41598_2021_86002_MOESM5_ESM.xlsx-Myeloid_subclusters-Unnamed_18
Caption: and the number of associations connecting members of different clusters to each other (Fig. **4**)  Supplementary Information 5

Genes (65): SDCBP, FCGR1A, IGFBP5, FABP5, PDCD1LG2, GBP6, IFITM3, MMP1, IL17RD, GBP1, IGFBP3, GOLM1, ISG15, CREG1, SPARCL1, TNC, SPP1, OAS2, LGMN, MGAT4A, TRIM14, OAS1, CD44, S100A7, SERPINB4, OSBPL1A, IRF2, TRIM2, APOE, MMP7, LAMB1, MID1, DCP1B, HLA-DQA1, FTL, HLA-DQB2, FN1, CTSC, ANXA2, IFI6, PYCARD, C8B, CP, SP110, GM2A, IFIT5, OASL, HLA-DPA1, SDC2, FUCA1, HLA-DQA2, MMP10, MT2A, NKAP, IRF6, MSLN, S100A2, IFIH1, PRSS23, FRK, SERPINB3, IFIT3, C6, PTRH2, FGFR2
Column: 41598_2021_86002_MOESM5_ESM.xlsx-Myeloid_subclusters-Unnamed_19
Caption: and the number of associations connecting members of different clusters to each other (Fig. **4**)  Supplementary Information 5

Genes (54): POLR3K, NFIA, KLF5, MED19, PRKAA1, RRAGC, NFIC, DEPTOR, LEP, DHX32, PDE9A, NCOA2, NFIB, CCL3, LAMTOR5, MED8, HMGCS2, CEBPB, RRAGA, MED11, RRAGB, PRKAG3, GPN3, MED21, PPARG, POLR3C, BRD8, RHEB, FABP6, LPL, PRKAA2, FABP4, MED7, POLR3B, PPARGC1A, FAM120B, EIF4EBP1, FNIP2, FNIP1, ACACB, GRHL1, MCTS1, APOC1, ACADM, ITPA, CNOT1, CEP350, NR2F2, BDP1, GTF3C6, GTF3A, RGL1, BNIP3, PRKAG1
Column: 41598_2021_86002_MOESM5_ESM.xlsx-Myeloid_subclusters-Unnamed_20
Caption: and the number of associations connecting members of different clusters to each other (Fig. **4**)  Supplementary Information 5

Genes (6): IL18, CASP4, NLRC4, IFI16, CASP5, AIM2
Column: 41598_2021_86002_MOESM5_ESM.xlsx-Myeloid_subclusters-Unnamed_21
Caption: and the number of associations connecting members of different clusters to each other (Fig. **4**)  Supplementary Information 5

Genes (2205): PRSS16, HYOU1, IFIT1, KIAA0930, FOXJ2, VPS8, ENTR1, GJA5, LRPAP1, POU6F1, MRPL11, FIBP, RGPD1, RBM10, MPHOSPH8, LILRB3, POU2AF1, WBP1L, CSTA, EOLA2, SLC25A3, ACOD1, C20orf203, EIF3G, BTN2A2, GUCD1, MON2, CTDP1, RGPD6, MLLT10, MYBBP1A, NIBAN2, MMAB, ARHGEF7, ANP32A, ZFP36L2, CRCT1, KLHDC7B, COL2A1, PLEKHM2, TPSAB1, PDCD11, S100A16, IL1A, PLXNB1, NPIPB13, TUBB2A, CERS6, STK38, TUBB6, C12orf57, PPIB, PIGU, GNG2, ANGPTL2, ZNF394, RGS3, EIF2D, NR4A1, EGFL7, RND3, BCOR, CCL2, HLA-DRB1, LTF, CYP2J2, TRPM8, TNFRSF10B, CASP4, SUCNR1, KDM1A, NPIPB12, FDPS, NAT9, CFAP276, ZNF154, MORC2, VPS16, RPAIN, TCEAL9, IDO1, KAT5, SLC25A29, FASTKD2, LAMTOR4, MEPCE, RAB11FIP3, IDH2, UBL4A, NDUFS2, TMT1A, NR2C2, ARHGAP4, ALS2CL, SIGLEC5, ZFTRAF1, MIER1, ARL13B, PML, JMJD6, TMEM235, QTRT1, NOC2L, CD8A, SLC25A23, PHLDB1, FIS1, WIPF1, SURF1, CCL15, MCM3AP, ATRX, LCP1, LRRK2, HES1, TMEM125, MAP3K7CL, LRFN1, URB1, DYRK2, RSAD2, TMPRSS2, HERC6, TRIO, TMEM255B, UPK3B, GUCY1A2, RTKN2, TNNC1, GPRC5B, DHX29, PLEKHG3, ADAMDEC1, GEM, ASXL2, ZNF496, PDRG1, NBPF26, KCNK17, FAM110D, SPHK1, TRIM5, ROBO4, RNF144A, DISP1, CCND3, SPRR2E, EPB41L1, H2AC18, EPN2, IL2RG, CRIP2, TAGLN, CLC, GGA3, DUSP7, SHE, NT5C3A, FKBP1A, ZC3H7B, JUN, MAFG, MPPED1, OSGEP, ADCY6, PDGFRL, RFLNB, TFPI2, MLXIP, GPR141, LCP2, TSFM, FABP6, TCF7L1, SPOUT1, TRPC6, PARD3, CEMIP2, PKLR, RASA3, SSNA1, CCL3L1, ZNF841, PSMC5, NDUFAB1, CFAP36, PAXX, IFI44L, STX11, DDX42, EBLN1, BCL2A1, CD82, PNISR, ARHGEF15, CCT5, MARCKS, PLCG1, DGKD, BST1, USP20, FAM107A, CREB3L2, TCN1, CD320, PARL, PACSIN2, CERK, RGCC, CAVIN3, ANP32D, CCDC185, TSR1, SMC3, KIF22, VNN2, LMNA, PRDM8, NDNF, RHBDD2, ALKBH6, ING2, ANXA2R, SNX11, COG4, DNASE1, MS4A15, ABLIM3, MCTP2, ACP2, GOLGA3, SLC25A6, DNMT1, CTSS, PI4KB, VPS13D, AIP, PTPN13, TRNAU1AP, TRAK1, CA12, COXFA4L2, SURF6, PALMD, CACNA1C, AKNA, PGAM4, FARSA, CDCA7, ACO2, BLTP2, FLT1, CFL1, ESF1, MOAP1, MYCBP2, LMO2, S1PR2, H2BC21, MYZAP, CYSTM1, NOP10, PPIG, PTCD3, SENP3, SEMA6B, SKIC2, FAM177B, SLAMF7, CCR7, DCDC2C, SOCS1, CCL4, GADD45A, GPD1L, SNCG, ADAM17, PLBD1, INPP5A, SGSM2, VASP, RNF40, PRDX1, FLG, VPS28, HCK, MTIF3, CLEC12A, ASB6, PSMA4, NF2, TARS3, TEX9, PARP9, TRPC4AP, S100A11, APOBEC3A, DAB2IP, PDE4B, MFGE8, ADAMTS13, ODC1, DCHS1, PTGDS, SYAP1, HELZ2, S100A9, KCTD2, BIN3, DLL1, H2BC7, SPTLC2, UQCC2, HERC2, UBE2J2, GBP4, SCAMP4, TRIM38, CHLSN, CDK4, SASH1, TMBIM1, RAB34, TBX2, G6PD, CUL1, FAM174B, NLRP1, ELP1, HABP4, ENKD1, GPM6B, VLDLR, MRPL28, PDE2A, FAR2, GSTO1, FBXO39, IFIH1, TET2, TMEM100, CCAR1, FAM3A, ILRUN, IL1R2, DOK2, PPRC1, MAP3K14, ACOT1, CTSL, ATOSB, SEPHS1, STXBP6, RFC1, CERT1, BAIAP2L1, HNRNPH1, MCTS1, BAIAP2, RRP12, CKB, APBB1IP, PWP2, SMURF1, CRABP1, MCM7, MPLKIP, ARRDC2, CCDC9, HBS1L, ADD1, XKR9, ZNF385A, RHOC, UTP6, BAZ2A, GAPT, REX1BD, ERCC1, TWF2, IL18RAP, RASSF1, GIMAP6, HLA-A, RPL13, ACAD8, PBXIP1, FGR, OASL, GPAT4, BIN2, UBTF, FHOD1, ITM2A, CLIC3, PRPF6, EXOC3, GRB10, ATF4, C1QTNF1, FLT4, MYO1G, COL9A2, RABGGTA, TIMM13, GARRE1, VWA7, DBF4B, ANGEL1, GABRA5, CCDC71L, GOLGA8B, TUBA1C, NT5DC2, CEP68, STK16, CCRL2, TP53BP2, CCDC57, DDTL, ZDHHC11B, ITGB3, CEACAM6, NMRAL1, CHD2, GCA, CIRSR, SRSF5, TMEM171, EPSTI1, MYOZ2, RPS19BP1, LYPLA1, PFN1, RASL11A, NPIPB11, TINAGL1, DRD2, C14orf132, SARS1, TARBP2, DCAF12L1, HYCC1, PSMC1, OAS1, SPRYD3, ZMYM2, HSPA2, PCTP, DCAF5, CCL11, RFXANK, ADISSP, MXD4, LAMA2, MTA2, AMBRA1, ADCY4, ZNRF4, LEPR, RPL3, LENG8, DNAAF1, EGR1, NR1D2, SMAP2, LUC7L, PLAAT3, BEST1, SNAI1, GLRX, LRRC15, TOMM34, HARS2, CTDSP2, XAGE1A, PPP1R12A, ZFAND2B, STARD3, ACTB, RGPD5, LILRA6, SOCS2, CCL8, SLX9, PSMB10, SAA1, PLEKHS1, WAS, OBSCN, TMT1B, POMT2, PUS1, ETV1, PLEKHA4, HELB, UPP1, LRRFIP1, ATP6V0D1, RBM6, ARFGAP1, TP53BP1, NASP, NUP188, SEM1, PODXL, SLC35B2, STK25, PCGF3, TRAK2, NUDCD3, PAK1, KPRP, CD69, MYO15B, OLR1, SIK2, ATP1A1, LMOD1, EFNB1, DCAF13, RASSF10, MTCL2, NCAPH2, TIMP3, KRT19, SGCA, FPR2, UBXN1, SPARCL1, BCL2L14, GPR84, ZNF160, S100A2, RUVBL2, DMRT1, GAB4, NYX, PLXND1, PTK2B, SOS1, MVP, RNF19B, PCDH1, SCGB1A1, CBFA2T2, DLG4, PPIH, C4orf50, HLA-DQB1, SEZ6L2, HOXA5, H2AJ, C7orf25, H2AC6, RPSA, DGKE, DNAJC7, CNTN2, RCC2, GK, TOLLIP, INTS11, PADI2, FRMD6, TM4SF20, GTF2B, TNFSF8, NCALD, MAP4, BCL3, SYNE1, TRMT61A, PER1, LILRB2, HSPB6, CAPZA1, MOB2, GGA2, RFTN1, CYP3A5, ETS1, IL27, ZNF697, PI4K2A, AP2A2, BAG6, GCFC2, EXOSC8, NDUFS8, PRKAR1B, DOCK1, AFF4, H2BC18, TREM1, PRR14L, MRPL44, ATP2A3, ATP6V0A1, HS1BP3, NEMP2, EPOP, RHBDF1, FARS2, ELAC2, BBOF1, MFN2, ZSWIM8, RABGAP1L, ATAD3A, ARAP3, SF3B5, GTSF1, EOMES, MED18, MRFAP1L1, TNFSF13B, BCAT1, SPG7, SEMA3F, LRRC47, GNLY, HTRA3, CIRBP, TSC22D3, IFITM1, GIMAP7, PILRA, CLEC7A, TNFSF14, LAMC3, SAFB, ARMC6, STEAP4, ITPA, MACC1, NDRG1, NSD2, KIAA0825, CTSE, FHL3, SP140L, PDIA6, IFFO1, PPDPF, RNF113A, RANGAP1, JUND, NDRG2, NAA38, CPXM2, PCDH12, HJURP, GNL2, KLF11, MMP28, ANXA6, LAS1L, GNG5, DPH1, RBM33, VSIG10L, TRIM29, CCN2, ARHGAP10, ZNF385D, TMC6, PLPP1, CDK9, TXLNA, PJA1, TNFAIP1, KSR1, SLC44A2, HERPUD1, NYNRIN, GNA12, ANKRD10, PIK3AP1, PNLDC1, ZNRD2, CFAP300, THBD, IL1B, PLXNB2, LY6E, ARMC5, MT-CO2, SLC39A8, DPYSL3, ATP5MF, CFLAR, SAE1, SLCO2B1, KRT81, TPRG1L, CCL19, ENDOD1, ITPKB, TUBB4B, FAXDC2, SMIM3, DHX9, PDGFRB, AGAP6, TMEM39B, GAK, CMC2, SERPINE2, PCBP1, UTP20, SELENBP1, TEF, THSD7B, NR2C2AP, PWWP2A, RNF4, IFIT1B, GCNT3, FCER1G, SAMD9L, DOK3, TSPYL2, DPT, LTO1, KRIT1, MS4A3, TCF21, CAPRIN2, PXDN, NFX1, ZNF133, RNF168, DAXX, OXCT1, SYNM, AIF1L, SCN2A, CCPG1, CSNK1A1, CCT4, HSPA12B, SPAG6, ABLIM1, TREML4, FAM20C, HLA-DRB5, FAM199X, C8A, CLIP4, UBE2L6, SERF2, H2BC4, NOP16, CIB1, FHL1, HYAL1, EMP1, PDK4, MYADM, SF3B1, CALR, CLEC4E, RGS18, PRR13, AQP1, NTRK2, NDUFV1, HSDL1, SLC35F2, PIAS3, TLE4, THOC6, COL12A1, ADAMTS9, AGAP4, NAA10, QSOX1, ILF3, COL16A1, GOLGA8A, TMOD1, SMARCA4, ANKZF1, PIK3IP1, MAFF, PCNX3, RACK1, PLEKHJ1, H2AC19, FER, TMEM52B, SLC35F1, PDIA5, POLR2K, CHMP1A, PSME3, TNFAIP6, ARHGEF25, LIPA, BASP1, TCEA3, RPLP0, MAPK9, S100A12, GAS6, ACVRL1, TP73, MPZL1, FLYWCH2, CSNK1D, ADA2, SAMD9, CA1, SH3TC1, CA8, OR13G1, ING5, BIN1, MEF2D, NFATC4, MAP3K6, STARD8, CANT1, RGP1, CDK10, SLF2, INSM1, USB1, LMBR1L, RARRES2, ANKRD54, LASP1, BRD9, CYTIP, SLC66A2, TUBA1A, RASIP1, OS9, SNX25, IFIT3, FBP1, RMND5B, HMOX1, UBR4, FBXW4, LZTR1, GRWD1, AMOTL1, TUT4, CAB39L, KLHL42, CCDC124, PPM1M, ZBTB44, LCE1C, GOLGA6L4, ANKS1A, MTFR1L, RAB8B, FAM32A, TNS2, RPL36AL, PLEK, C1QC, TPP1, IER2, ZFYVE19, POP5, CLEC4A, SMPD4, CENPC, JAM3, HTR1A, PLP2, MYCT1, REV3L, MRPL55, SAFB2, THEM4, OTUD7B, RBM19, ENO2, DPM3, PTPN3, EZR, HDAC3, CRELD2, ADAMTSL3, PPP1R13B, FREM2, NME1, ZNF331, METTL17, BTBD19, NAA60, ZC3HAV1, HOXB1, PAMR1, PTPA, PIK3R4, GNL1, PADI4, UNC93A, SLK, SLC26A8, ZNF599, NFKBID, SYT11, PRKX, PSENEN, PLLP, SYN1, C19orf84, MLNR, CPAMD8, C8orf33, PTDSS2, CCN5, ALDH3A1, MUC5AC, GPX1, SMG5, MAFK, DLL4, C1QB, CDK18, H2BC5, UBA7, P2RY13, ARRB2, SAMSN1, CSF3R, PPP1R3C, CWC22, RASGEF1B, CBX4, AFAP1L1, ERRFI1, PRKAR2A, FOXD3, AEBP2, NOSIP, NCR1, SRSF7, SMARCD2, IL12B, NFATC2, SCRN2, PLPP3, NPR1, TEX264, NOD1, ZNF761, PLXNA2, NLE1, ABCF1, DNPEP, PGF, LDB1, FLAD1, ONECUT1, SLC35A4, KLF10, SIRT1, RASGEF1C, SUPT6H, SEMA4C, STRN4, CRTC2, RNF152, USP40, MICAL1, HSFX2, NMI, MARS1, PCGF5, MRTFA, MMP1, TXNDC11, AUP1, MRNIP, SIGLEC14, CTPS1, TECPR1, BYSL, ST8SIA2, TGFBR2, CREBZF, KCTD12, BANF1, MAPKAPK2, TIMM23, PALD1, HBA1, TMEM74B, SFN, MGAM, TOM1L2, ITGB8, ACTN4, RP2, DTX4, NDST2, FGD5, LARP6, TMEM109, SULT1A1, ZZEF1, CCNL2, LPCAT4, GSDMD, SUN3, CXCL10, KCTD20, LGI4, EVI2A, RCE1, CD9, IFI44, MAN2C1, TZMP1, USP19, XAF1, ST6GAL2, PTPRM, JADE1, KCTD11, MBD3, MDGA2, COG1, KCNK3, CENATAC, RPS6KA2, BHLHE40, PTGIS, ZNF426, DES, KIAA0513, BUD13, RIOK2, ST6GAL1, SLC25A25, ANKDD1A, HSPB7, SGK1, SPRED1, GNA11, SNRNP70, TANC2, TASL, ADAP1, EMC9, ADGRD1, MGLL, SGIP1, HBA2, EIF3B, TMEM71, IGSF3, TBC1D2B, LGALS9C, RBFOX2, MAPK11, DNAH7, FGD4, STUB1, CHIT1, ZNF585B, YARS1, CDKN2AIP, LILRA5, MCAM, BLOC1S1, DPP7, NBL1, RND1, SERPINB2, SDC3, EBNA1BP2, FOXN3, TRIT1, C3AR1, ENOSF1, MNDA, SLC41A3, LYRM4, CLEC12B, CDH11, C1orf216, UROD, H4C8, CLPS, ITM2C, EXOC2, TCF25, PLSCR4, PWWP3B, PLCD1, CCDC86, NOP53, RSAD1, AQP9, TSPAN18, RCN2, CD4, HMGXB3, INTS3, FXYD6, SYNPO2L, DOK4, PIP4P1, FRYL, PXN, RUMY1, HIPK2, SIRAL2, TIMM44, CRYAB, CD34, CNTROB, POLR2D, P4HB, AKAP17A, KNDC1, PELO, EIF4E2, LGI1, GADD45B, CORO1C, ADH1B, S100PBP, DDX56, TBC1D9B, FPR1, SUN5, GNG11, RIPOR2, HNRNPM, LUZP1, C2CD2, LIF, JCHAIN, OSBPL10, RBM11, OTUD3, CCDC38, INPP5K, SESN2, CLPTM1L, F8A3, HCAR2, HSPA8, TUBGCP2, RNF149, MAT2A, CDA, CELA3B, IFNA10, MAGEB16, GCH1, XPC, HDAC7, APH1A, DHX32, PODN, PEAK1, MPHOSPH10, NOTO, TEAD3, LY86, YPEL3, RGL4, EGR2, MAN1B1, DYRK3, AEBP1, NPIPB3, ATAD3B, KCTD3, PTK7, DAPK3, CCT8, FNBP4, STARD9, MED11, CD74, IFITM3, MMP12, STN1, PRDM2, XAGE1B, FZD4, RMND5A, CDC37, TMEM45B, RTP4, UACA, HBG1, B4GALT7, RRP1, PHPT1, KRT72, PFKL, MARK3, PHC2, TPCN1, HNRNPAB, MXD1, SLC9A1, CDH2, RGPD2, LBH, POLR1E, EPHA7, ZBTB5, CBX7, RPS28, CYTH1, EN2, NELFB, TNIP2, USP22, AGAP3, TUBA1B, LRIG1, ATG4B, DENND3, FOXK2, IER5L, UBIAD1, EPHA2, SERTAD1, GATA2, LZTS2, CYP1A1, CERS5, BSDC1, USP47, BAG3, CCDC137, KMT2A, DKK3, FGL2, GLDN, NUAK1, CHID1, CGRRF1, TSPAN9, SUGP1, SELP, EMP2, HBD, CTTN, IL4R, NES, LITAF, MMP8, UBC, BUD23, EIF2AK2, TMEM176B, LILRB5, USP7, SGTA, MAP2K6, ASCL4, AGPAT2, CSNK2B, STRIP1, URM1, GSK3A, TSC1, TNFRSF14, CYB5R1, COX4I1, ZPLD1, DDB2, TGFBR1, ZNF395, ATP6V0A2, QARS1, IGSF6, NEK7, C5AR1, SF3B4, LIFR, PI4KA, CEACAM1, CPE, MYC, GPN3, STAG1, LAGE3, RCAN1, SUN1, SERPINB9, GAN, PIN4, WDR75, PLA2G7, LRATD2, SHOC1, SCNN1G, SREK1, CXCL11, AHNAK, CCL3, STAT5A, TUBB2B, LGALS9B, OTULINL, KDM3A, DLX2, HIF3A, CYBB, GON4L, RAMP3, HS3ST3A1, DCUN1D3, DOCK9, GTF3C5, NCKIPSD, DAPP1, ANO6, KLHL3, E2F4, RGS4, THBS3, GSN, CCR1, AFMID, GBP3, DIAPH1, LY96, FHIP1B, ALAS1, FES, RPL18, TWNK, EFNA1, SLC24A4, ARHGAP9, ADRA2A, RETREG3, RASL12, PAPPA, RRAD, DBNDD1, DCUN1D4, SAA2, S100P, MYL1, WDR91, LRRC1, P2RY14, FASTK, RNASE2, USP53, PSMD7, ATP7B, TMTC1, ASXL1, CLDN4, F5, HPR, GMPPA, VSTM4, FAM168B, NECAP1, IPO8, BCAT2, PPP2R5B, SH3PXD2A, LAMB1, PTMS, RNF25, ADAM15, DPH7, KLHL21, ZBTB34, CFAP20, HEYL, IER3, SNX10, PRMT9, GKN2, CEACAM3, RNMT, NPIPB5, TULP3, CLDN5, ICAM2, FOXP2, TRIB3, TYROBP, IFIT2, TATDN2, H2AC20, VPS18, GIPC1, IFIT5, SMTN, ECE1, EPC1, PATL1, PAQR9, HMGCS1, ENG, DIPK2B, NRIP1, GPX2, PTP4A3, KCNJ2, PROK2, ITPKC, DLST, AKR1B15, RASD2, OR2C1, XPO5, BCL2L2, SIVA1, EDC4, NOTCH4, SCN7A, BLCAP, RNF175, CYP19A1, CD164, ITGA10, GATD3, FAM53B, DAAM1, AAK1, FBXO31, RCOR1, PDGFB, HSH2D, ZRSR2, EIF4A1, ZDHHC19, INAFM1, RRP7A, SF3A2, PAN2, CCND1, KLHDC3, CD38, CD2BP2, CTCF, EVL, PNP, LMAN1L, HLA-B, NAT10, PPP1CA, TPSB2, GRB7, SLC25A44, NAP1L4, ROBO3, LONP1, WIPI2, SLC35G2, PRMT1, CYP4F3, FLG2, SP140, BBS4, MEDAG, GMPR, MTLN, CLEC1A, KIF1C, GPR65, PSMD4, TUBGCP3, SPATA31E1, DAAM2, ALOX5AP, THAP2, ASL, FAM13B, CD37, MYO9B, PER3, RANBP10, ZNF83, MCF2L, RALGDS, IL17C, CYP7B1, TFIP11, KMT5A, NBN, TSSC4, PLEKHO2, WDR37, PEX5, CAMP, DUSP10, GUK1, TMEM51, PRR36, SCP2D1, AIM2, HAUS2, KCNE1, SEMA3B, COLGALT1, MARCHF2, FLNC, ATXN7L3, CARD16, IFITM2, PPP1R16B, TAOK3, POLR3C, RMDN1, CWF19L2, CETN1, CRAMP1, CFAP77, GTPBP6, B4GALT2, HCFC1R1, INSYN2B, UNC13B, FAM131A, PCSK9, MAF1, NPIPB4, TLR1, HERC5, CXCL17, PLK2, CDHR5, ACADVL, PISD, STAT2, SDHAF1, MDC1, MAP2K7, CLCN6, MAP4K5, MYG1, ARC, CACNA1A, PVR, COASY, ADAMTS1, USP18, VSIG2, JAK3, ITPR3, PRX, CTF1, HSPA6, POMZP3, NOL8, PPP1R14B, INMT, TOE1, SH3BGRL3, CD55, SERPINA1, VASN, GALNT15, C8orf58, CHI3L2, BTBD17, NDST1, MICB, SLC5A7, SMARCB1, NETO1, WNT2B, TRRAP, LAMA4, LARGE1, SLIT3, NCBP2AS2, ANGPTL6, ASB1, MFAP1, F2RL3, ITGA8, ID2, PSMB4, SEPTIN14, STAP1, PLAC8, INO80E, LYVE1, JAG1, TNIK, LSM7, USP15, ORAI2, PHLDA2, IFNA4, SHFL, VIPR1, NELFA, TRIM69, PMPCB, CXCR2, IL1RN, CYBRD1, CSPG4, COPZ2, C6, MPRIP, IFNA17, MTX1, HPS4, HMGN3, XRCC6, RBP4, ERBB2, TBC1D9, PSMD8, CACNG6, DDX5, NAB2, MGAT5B, SH3RF1, SAT1, TBC1D17, SERTAD3, TEX10, S100A13, ABCC3, FBH1, EIF3D, SP110, RPTOR, BTNL9, NPR3, NOP9, FBXW5, DDX60L, AKAP1, CMPK2, HACL2, PYCR2, DUSP1, PDLIM3, SEC23IP, FAM20B, SQSTM1, CCL7, GFOD1, FGFR1, CALHM2, RIGI, PACSIN3, DHDDS, AKR1B10, PRELID1, MADD, TLE3, C6orf47, POLR3GL, PGAP6, SPATA16, PPP6R2, HEXB, ASB8, PUF60, ABT1, MEIS1, RPS9, HCAR1, RANBP3, MMP14, HLA-DQA1, CACNA1E, POFUT2, ARFRP1, DST, LBP, URGCP, TNFSF10, FCN1, SYNPO, CSF2RB, KRT17, ZNF263, HYAL2, RPL8, PSMD6, THUMPD3, POLDIP3, TMEM208, PELI1, RNF122, EDC3, TPST1, IFNA21, CAP1, RXRB, MT-CO3, BCAR1, NADSYN1, APOL6, GGA1, PNMA5, LRRTM1, GPR37L1, DDB1, FCGR2A, UBB, ATG101, CKS1B, GBP1, TNS1, FCGR1A, NAA35, FOS, ME3, GAL, TTC14, CD53, DOCK6, LRRC32, CLDN2, SIDT2, ADGRL2, S100A8, MUL1, ARL5B, IMPDH2, ZSCAN18, EOLA1, ABI3, WDR43, FDCSP, SSH1, ZDHHC7, PSMB1, PLAAT2, ZNF3, GLG1, CYC1, STAT1, XAB2, IGFBP1, MTHFR, TRIP10, HCST, ISG20L2, FAM151B, CPA5, ZNF480, CCDC69, INPP1, LRRC74A, FAM193A, DNAJC11, SLC6A8, DENND2A, MIF4GD, FAM9A, PTPRZ1, TCF24, SCAF4, TOP2A, CMTM2, MMP10, FOXO4, TAP1, RAPGEF3, SFT2D1, FYB1, NPC1, NELFE, ZBP1, TCERG1, CUL9, CCDC194, DDX23, MYO1D, HPGDS, SH3D19, THAP7, DMRTB1, TRIM22, FBXO9, MZB1, ADGRE5, SERPINB6, FCGR3B, IGLL5, DPH2, IGLL1, AFDN, BTG2, UTP14C, ATP1B4, RPS5, KHDRBS3, TAGAP, SLC25A36, GSS, TRAF5, CENPT, KRI1, SRGN, SFTPC, NTNG2, ZNF384, NIPAL3, NRBP1, SLC25A4, WIPI1, EPHB4, RAPGEF1, BANP, IST1, PHF11, GBA2, TTC7A, GLT8D1, MAST2, MED24, GRPEL2, TTL, XRN1, TUBGCP6, ADIPOR2, DYNLT1, SLIT2, OLIG1, B4GALT3, HSFX1, TMEM200B, ALKBH5, HAMP, GMFG, MMP25, ANKRD22, TNIP3, PAX9, OAS3, LMNB1, SPI1, CAVIN1, TRIR, HBB, PPP1R14A, SEPTIN8, PNRC1, RECK, ACSL1, PSMD2, CSRNP1, ACSS1, EFEMP2, WDR74, UQCRC1, DNTTIP1, ZRANB1, ALPK1, SMAD7, GDPD5, EIF4G1, METTL3, TPD52L2, LILRA1, ABR, ITGA5, KLF4, EED, ID3, PTH1R, ILKAP, TNF, SNRNP200, TRAPPC10, TANC1, MTURN, ADGRG3, SLC25A30, USP30, GPR68, HEXA, PSTPIP2, SLC30A4, CCL18, CNOT1, TFEC, CCM2, SNRPA1, SLC38A5, NOAZFP, IFNL1, CST7, ANAPC11, ADNP2, MTA3, UNC80, NDUFS6, PLEKHO1, TAF1, GRSF1, IQCM, SFRP2, ITPRIP, PLEKHM1, GJA4, RGPD4, NFRKB, DDX39A, MTCH1, CR1, DHPS, TRAF2, ZNF320, RAC2, CASP5, TSPAN4, PDPK1, KIF3B, EXOSC7, GPSM3, CEACAM8, PI4K2B, GALNT18, FGL1, NISCH, MRPS2, ADCYAP1, ASMTL, LZTS1, DDT, NEIL2, OR2AT4, F8A1, SCYL1, PXDC1, VOPP1, OTX1, TJAP1, HIPK1, TMEM154, LPAR6, IRF7, HDLBP, YKT6, CXCL16, KLF13, IGFLR1, IFT43, STYX, SENP5, CSNK2A2, MZT2B, TOR1B, PIGR, PSMC6, NUPR1, P3H1, ADAMTS2, EDNRA, MX1, BAALC, VPS39, CPLX2, IFNA6, PPP3R1, DEPP1, CDC42BPB, WDR13, MBIP, PPARGC1B, CDH5, KCTD10, RPH3A, OAS2, TRIM21, RAB4A, LST1, RAI2, EIF2B5, EIF3L, PPP1R12C, TNXB, RIMS3, A2M, CLEC4D, PKN1, CRY2, PIH1D1, FCGR3A, ATG16L1, PARP2, PSMC3, NOP56, BAP1, RTN3, EIF2AK4, RPIA, PLAC9, DDR2, LHFPL6, SPEM2, ARLN, ADGRE1, YJU2B, COXFA4L3, NOL4, HECTD1, CCDC60, CHI3L1, GTPBP4, ZCCHC24, MFNG, RNPS1, SIRPB1, ACTL6A, FGG, GARIN2, PRPF39, STAT4, JOSD2, DNAJB2, VPS37B, PWWP3A, SH3PXD2B, RHOH, ALPL, LDLRAP1, STC1, PDE9A, AFG3L2, SKOR1, ISG15, HP, RGS12, FAM8A1, SH3BP5, LYN, SLC39A7, CYP24A1, NUMA1, IFI6, ZBTB10, PPID, ASB13, SHC2, GBP5, FFAR2, TUBA4A, SHANK3, WASHC1, TTC31, HMCES, RAF1, PACS2, MED15, EEF2, ATF6B, PYGO2, JCAD, AMFR, EIF1B, PPM1F, NEXN, LAMP3, ARSL, PRDX2, EVI2B, DIDO1, REPS2, PIEZO1, ZSWIM7, ABTB1, LUC7L3, LGALS9, PDXK, ZNF513, EVI5, SULT1A2, DDX60, FOXD4L1, KIAA1671, PIM2, GIMAP1, FOSB, PHLDA3, LMAN2L, UPK2, HINFP, ZBTB17, AKT3, ZNF692, ZNF451, FLNA, ZCCHC7, NEBL, STAB1, ACTR1B, PRKAB1, NKD1, CCDC186, PRR3, SULT1B1, TACC1, TMEM88, DNAAF3, SELL, PQBP1, NSUN4, VCPKMT, STEAP1, ARPC5L, CCL4L2, NKPD1, RGPD3, ST6GALNAC4, UCP2, MFSD6, PTPRC, LRFN3, STK40, TMEM252, PTPN1, PARVB, MPV17, TBCEL, ACVR1, INTS10, DHRS9, ARF5, TMEM245, VPS11, DTX3, KANK2, VWF, PDLIM4, DIP2A, TRPM5, STAP2, MINK1, R3HCC1, ZNF622, ARHGDIB, MX2, KIFC2, CASP1, NCF4, RPRD1A, CNST, ENTPD6, ZNF106, LOC102723475, KLHDC4, TLR7, EIF2B4, EGF, EFL1, TAFA2, EPAS1, C2, SACK1G, LSS, VAX1, HESX1, CHRAC1, BBS1, CRISP3, BMS1, LCN2, PRMT7, PGLYRP1, AEN, AKAP13, MXRA7, CPSF7, PCID2, SEC23A, FAM174C, MYOM2, MSTO1, ALDOC, SEPTIN9, MT-CO1, RNF185, MDH1B, DLK1, MAP2K3, NOTCH2, POM121C, SEC16A, DMBT1, SCN4B, CXXC5, GADD45G, TBP, IRF2, AOC3, FAM234A, SNAPC2
Column: 41598_2021_86002_MOESM3_ESM.xlsx-Lung-CoV2_to_Lung-CTL-Supplemental_Data_2b_DEGs_Lung-CoV2_vs_Lung-CTL
Caption: To characterize the pathologic response to SARS-CoV**2**  Supplementary Information 3

Genes (448): OAS2, FCRL1, HHEX, CD68, SP100, ASAP1, RPS9, SH2D1A, MKI67, CLEC4D, RETN, TRAF1, ACLY, ZNF367, S100A8, PDCD1, UBE2C, NR3C1, SSR3, NAIP, AK3, E2F3, ELANE, CDKN3, SLC4A1, HLA-DPB1, HLA-DMB, CXCR2, FCER2, PYCARD, CD5, GYPB, CLEC9A, CD3E, FCRLA, TYROBP, SIGLEC1, CD19, IFIT5, CD37, TBX21, IGHMBP2, ETS1, TNFAIP3, AKAP10, NUCB2, MAN1A1, BRCA1, TSPO2, CLC, CD83, CRTAM, NRP1, PF4, MSC, NELL2, BHLHE41, CCNE1, CASP5, CD3G, NKG7, TNFRSF11A, C1R, IKBKG, RNASE3, CKB, KLHL6, EXT1, SPCS3, LAG3, HCAR3, GSDMD, MZB1, MANF, CD33, CEACAM6, CR2, FASLG, CCL15, F3, IFNG, B4GALT3, C1QB, SATB1, CLEC4C, CLEC4E, CD8A, IGL, CCL20, IKZF2, MPO, VEGFA, CLEC12A, CD163, TNFRSF4, BHMT, SEC24D, MRPS15, ZNF683, CEACAM1, IL16, SERPIND1, LY6G6D, TFF1, IL17F, IFITM3, NLRP1, RSAD2, MNDA, TAP2, BPNT2, GYPA, CCL3L1, MAP3K4, TIA1, MRC1, NFKB1, C1QC, CCL2, CD7, LILRB3, DNAJC3, HLA-DQB2, BIRC3, NOD2, CTSB, IL23R, TXK, IFITM2, NEK7, KCNA3, CXCL8, HLA-DMA, CTLA4, P2RX5, CYP27B1, LCN2, CD22, CHST2, HERC6, GP6, NFKB2, RASAL3, TSC22D1, MMP25, SEC61G, GJB2, BST1, ADGRE2, MARCKS, FCGR1A, HLA-DRB3, CXCL2, ICAM4, PDIA6, IFI44L, TNFRSF17, POGLUT2, DEFA4, CASP10, KIR2DL3, GP5, ETAA1, CD8B, ERAP1, PTGES, LMAN2, MN1, XBP1, HOMER2, CD160, SLC30A4, SLAMF1, GRN, KIR3DL2, PTTG1, NAMPT, GP1BA, CD244, OASL, TFRC, MMRN1, IGLL1, MX2, IL1A, HLA-DRA, C1QA, EIF2AK2, PTGS2, GBP4, IL1RN, TRIM10, EGR2, PDPN, PF4V1, IFI30, MANEA, CASP1, KMO, VPREB1, IFI27, TNFAIP2, CD3D, SPI1, KCNN4, GFI1B, LGALS3BP, P2RX7, FABP1, HLA-DQB1, PEAR1, SEMA4A, HLA-DPA1, GRK3, INHBA, HLA-DRB4, NCOR2, IGIP, PANX1, KLRB1, HERPUD1, CD79A, IFI44, CALU, KDELR2, FCRL2, SGK1, XCR1, IGH, FCGR3B, C1RL, ARID3A, GYPE, GINS2, GON4L, SP110, CLEC10A, TRAM2, CXCL10, CD247, IFIT3, IFI6, GMIP, CD28, DERL1, LILRA5, SOCS3, CD40LG, GNLY, TBX3, CDC20, BLNK, KLRG1, MGLL, CD38, RELT, KLRC3, KITLG, SH2D1B, TNF, EDEM2, SSPN, INSIG1, IL6, PRDM1, FLNA, PIGK, NCR1, STAT4, MX1, CANX, GSDMB, SLC35D3, OLFM4, IDO1, IL18RAP, SSR1, NFKBIZ, MS4A1, G0S2, BCL2A1, GPR183, CCL8, LILRB2, THBD, CCL23, GBP2, CCR3, GZMB, SAMD9L, ICOS, UGGT1, HCST, CTSG, EBI3, AZU1, CD69, WT1, CALD1, KLRC4, PLAUR, PAX5, CSF1R, GOLT1B, FBXL2, GRAP2, GATA3, NDC80, ITGA6, CAMP, IL18, MMP19, MYDGF, DAPP1, FCRL3, CD79B, CD14, DEFA1, CSF2, CTSS, LEF1, PDE4DIP, FCGR2A, NLRC4, GP9, PRF1, EOMES, ARSL, OSM, HERC5, PDIA4, TRAM1, IER3IP1, DERL2, MCM2, CXCL1, CXCL3, PLCL2, ASPM, JAKMIP1, PIAS4, EMC9, EPO, ICAM1, HLA-DRB1, GZMK, NFE2, NLRP3, FUT4, CTNND2, GZMM, NKX3-2, CD226, MTF1, CEACAM8, SDC4, IL17A, LY75, KIR3DL1, CCNB1, FUT7, NCAM1, GCH1, CD177, LPGAT1, GZMA, IFIT2, PRKCQ, MCM10, AMPD3, KLRD1, CD4, CHST12, GALNT2, ACSL1, LTF, PPBP, IL1B, HP, IFIT1, PATJ, RNF125, THEMIS2, DAB2, SDC1, SFRP1, CREM, ZNF318, KLF1, HLA-DRB5, ISG15, OAS3, IGK, HLA-DQA2, OAS1, SH3BP5, GZMH, AURKA, ERGIC2, CD2, TYMS, BANK1, IFI35, CEP55, ISG20, EPB41, LILRA6, NCAPG, IL2RB, RIPK1, AURKB, PPIB, CD300C, APOL3, NFKBIA, SAMD9, ERO1A, TAF15, CALR, HLA-DQA1, EREG, AIM2, FOXP3, CDS2, NKTR, EGR1, NCR3, B4GALT5, IFITM1, LGALS1, GLS, TAGAP, LILRA4, IK, GBP1, RPGR, BLK, HAVCR2, CCNB2, RELB, EDEM3, CENPM, OSCAR, KLRF1, HYOU1, SOD2, TNFRSF9, LTB4R
Column: 41598_2021_86002_MOESM4_ESM.xlsx-34_Modules-geneSymbol
Caption: To interrogate pathologic pathways in the **3**  Supplementary Information 4

Genes (63): ATAT1, NLRC3, FCN1, MBL2, A2M, COLEC11, TLR6, CFD, CPTP, CD36, GSDMD, C9, PYDC2, C4B_2, TXNIP, VSIG4, C5, HSP90AB1, CASP4, P2RX7, NFKB1, C4B, SERPING1, CARD8, USP50, C8A, CFHR5, C2, KRT1, CR1, C3, C1R, PANX1, MEFV, EIF2AK2, MASP2, CFH, C4A, APP, C6, DHX33, PSTPIP1, PYCARD, C1QC, C1S, CFB, GZMM, SUGT1, FCN2, CFP, TLR4, NFKB2, C1QA, SIRT2, FCN3, COLEC10, MASP1, GBP5, C7, TXN, CASP1, NLRP3, RELA
Column: 41598_2021_86002_MOESM4_ESM.xlsx-NLRP3_Inflamm_and_Complement-geneSymbol
Caption: To interrogate pathologic pathways in the **3**  Supplementary Information 4

Genes (14): IL18, IL33, IL1RAP, IL18R1, IL6ST, IL36B, IL6, IL1B, IL36G, IL6R, IL36A, IL1A, IL1R1, IL18RAP
Column: 41598_2021_86002_MOESM4_ESM.xlsx-IL6-IL1-geneSymbol
Caption: To interrogate pathologic pathways in the **3**  Supplementary Information 4

Genes (47): ZWINT, UBE2S, PKM, TPX2, LDHA, H2AZ1, LMNB1, H2AX, TUBA1B, WEE1, GRHPR, MCM3, DBI, PAICS, TXN, FDPS, VDAC1, TOP2A, FABP5, GAPDH, LDHB, NME1, CD58, HMMR, MCM6, PCNA, FEN1, SLAMF1, TK1, MYBL2, RFTN1, RGS10, MTHFD2, HMGB2, PRDX3, DUSP4, MCM2, TRAF1, MSH6, NDC80, IMPDH2, HPRT1, WSB2, LPXN, BUB1B, CCL22, TYMS
Column: 41598_2021_86002_MOESM4_ESM.xlsx-Kotliarov_et_al_CD40-geneSymbol
Caption: To interrogate pathologic pathways in the **3**  Supplementary Information 4

Genes (231): CD163, LILRB1, CXCL9, CLEC4A, TEK, CYBB, HVCN1, CLEC1A, CD300E, CFP, IL23A, DEFB136, TNFSF13B, NLRP3, S100A6, CLEC10A, PLA2G2D, DEFB4A, RNASE6, TNF, MNDA, ITGAX, BMX, CLEC4D, IL12A, CD33, ADGRE2, LILRA6, TULP1, DEFB103B, MPEG1, TYROBP, SLITRK4, LILRA1, FCGR2A, ABHD3, CAMP, CSF2RA, APOBEC3G, FCER1G, PYHIN1, CSF3R, LGALS4, APOBR, APOC1, CD209, IGSF6, IFNL2, C4A, PDCD1LG2, PGLYRP1, LILRA2, IL1B, TWIST1, CFD, SCARF2, PRTN3, SPIC, TNFRSF1B, FCGR3B, CST3, S100A9, STAB2, MEFV, DEFA3, CD83, IL37, SEMA4A, MARCO, FLT3, NTSR1, UBD, NLRP12, MS4A4A, SMPDL3B, CHIT1, CRISP3, CD68, LILRB4, OLR1, SIGLEC10, C1QB, IFI30, ACE, CXCL11, BPI, SKAP2, C4BPA, IFNL3, OLFM4, CXCL1, CLEC9A, FOLR2, LY6E, MMP8, CLEC4E, CD101, CLEC6A, VSTM1, IL31RA, NOD2, DEFB103A, TGM2, C2, ADGRE3, LAMP3, CSF1R, IL12B, PLA2G5, CLEC5A, CD177, CCL18, CLEC7A, DEFA1, CCL7, CCL28, ADAMDEC1, IL38, C4BPB, OTOF, SPI1, CHI3L1, PECAM1, LILRA5, TNIP3, AOAH, CSF2RB, MSR1, C5, FFAR2, IL1RN, IL1A, MERTK, SERPING1, OCM, TIMD4, FCGR1A, LGALS12, MFGE8, APOBEC3B, PLEK, SIGLEC14, C1QA, IL18, CD80, MRC1, PILRA, CLEC12A, STAP2, SECTM1, CLEC16A, IFNL1, MEGF10, LMNB1, RNASE3, IL10RA, SIGLEC1, LGALS9, MS4A6A, TLR8, CFB, CD14, LILRB5, SLAMF8, LILRB3, LILRB2, TREML4, VSIG4, C1QC, FGR, TLR2, LGALS9C, VENTX, SLC11A1, TIPE2, C8A, SERPINB9, IL20, CCL17, CLEC2B, FCGR2C, LYVE1, UNC93B1, OR1J2, SLPI, ADAM8, LY86, CXCL8, CD300LF, DEFA1B, CLEC4G, OSCAR, FCGR2B, CXCL13, RNASE7, IL1RAP, CCL8, LILRA3, SIGLEC7, FCER1A, FUT4, LYZ, AIF1, CD300C, CXCL10, DEFB106B, LGALS9B, SCARB1, IL27, CCL22, F12, CYBA, C4B, MS4A7, ARG1, ADGRE1, C6, CD5L, IL26, S100A8, C9, ART4, SIGLEC5, TREM1, S1PR5, TREML2, HMMR, FCGR3A, TNFSF14, PRAM1, CLEC12B
Column: 41598_2021_86002_MOESM4_ESM.xlsx-Monocyte_Myeloid_Neutrophil-geneSymbol
Caption: To interrogate pathologic pathways in the **3**  Supplementary Information 4

Paper: PMC8007747 (part 3 of 4)
